Gene lists read by software from the paper's tables and supplementary files (Rummagene). Names were converted to human gene symbols, whatever the organism studied; row order is not kept.

Genes (7): DDR1, CD44, PIEZO2, YAP1, PIEZO1, ITGB1, G6PD
Column: 41419_2025_Article_7842.nxml--Gene

Genes (16): CSF3R, IGLON5, RAB3C, YAP1, BRSK2, HTR2B, STC2, G6PD, PIEZO1, ADAMTS5, CD44, IL7R, ASAP1, DDR1, PIEZO2, ITGB1
Column: 41419_2025_7842_MOESM3_ESM.xlsx-Sheet1-Target_Name

Paper: PMC12277399
